Paper: PMC3307894
Source: Rummagene, which extracts columns of genes from supplementary tables. Genes are given as human symbols even where the study used another organism, and not in the table's order.

Column: v1.xml-Table_2-Gene
Genes (7): IGF2BP2, OBSL1, SMAD2, STC2, HMGA2, SOCS2, IGF1
